Paper: PMC5615128
Source: Rummagene, which extracts columns of genes from supplementary tables. Genes are given as human symbols even where the study used another organism, and not in the table's order.

Column: main.nxml--13
Caption: In addition, a singlet at δ 7.26 for a COOH proton was also observed (**Table 2**)  1H NMR and 13C NMR spectral data of compounds 1C1C2C3C4C5C6C7C8C9C10C11C12C13C14C15C16C17C18C19C20C21C22C23C24C25C26C27
Genes (14): SUPT20H, POLR3H, PLAC8, NUCLEOLIN, C12orf57, C6, C9, C7, TBL1XR1, C4A, C5, C2, BBS9, C3
